Paper: PMC4724864
Source: Rummagene, which extracts columns of genes from supplementary tables. Genes are given as human symbols even where the study used another organism, and not in the table's order.

Column: v1.xml-Table_1-Unnamed_3
Genes (9): MMP16, CNNM2, CSMD1, NT5C2, SDCCAG8, CACNA1C, TRIM26, TCF4, CCDC68
